Paper: PMC10940100
Gene lists read by software from the paper's tables and supplementary files (Rummagene). Names were converted to human gene symbols, whatever the organism studied; row order is not kept.

Column: jci-134-171063-s110.pdf-2-Gene
Genes (10): CAMK2B GBP5 HLA-DPB1 HLA-DQA1 HLA-DQA2 HLA-DRA HLA-DRB1 HLA-DRB5 OASL TRIM29

Column: jci-134-171063-s110.pdf-3-Gene
Genes (10): GBP2 GBP5 HLA-DPA1 HLA-DPB1 HLA-DQB1 HLA-DRA HLA-DRB1 IRF5 TRIM10 TRIM48

Column: jci-134-171063-s110.pdf-6-Gene
Genes (13): AXIN2 CRLF2 CTNNA2 FGF12 FGF5 FGFR2 FOXO1 MMP1 NR4A1 PLD1 RUNX1T1 SIRT4 WNT11

Column: jci-134-171063-s110.pdf-13-Unnamed_0
Genes (29): AXIN2 AXL BIRC5 BRCA1 CCNA2 CDK2 COL4A2 CRLF2 DUSP1 DUSP4 DUSP5 DUSP6 E2F1 E2F2 FGF5 FGFR2 FOXO1 GAPDH MITF MMP1 MYC NR4A1 PDGFRB PLXNA4 RUNX1T1 SEMA4A SEMA4D VCL WNT11

Column: jci-134-171063-s112.xlsx-SFig_2D-451Lu-R; jci-134-171063-s112.xlsx-SFig_2D-1205Lu-R
Genes (9): BIRC5 BRCA1 CCNA2 CDK2 CDK4 E2F1 E2F2 E2F3 MYC

Column: jci-134-171063-s112.xlsx-SFig_3A-Unnamed_0
Genes (11): DUSP1 HDAC1 KDM1A RCOR1 SNAI1 SNAI2 SNAI3 TWIST1 TWIST2 ZEB1 ZEB2

Column: jci-134-171063-s112.xlsx-SFig_3B-Unnamed_0; jci-134-171063-s112.xlsx-SFig_3C-Unnamed_0
Genes (8): AXL MITF SNAI1 SNAI2 TWIST1 TWIST2 ZEB1 ZEB2

Column: jci-134-171063-s112.xlsx-SFig_6D-Unnamed_0
Genes (9): AXIN2 CRLF2 FGF5 FGFR2 FOXO1 MMP1 NR4A1 RUNX1T1 WNT11
